Source: Rummagene, which extracts columns of genes from supplementary tables. Genes are given as human symbols even where the study used another organism, and not in the table's order.

Genes (8): ATG12, ATG5, ATG7, BECN1, FNDC5, LIPC, LIPE, PNPLA2
Column: Table2.XLSX-Figure_3-3C; Table2.XLSX-Figure_3-Unnamed_6
Caption: Click here for additional data file

Genes (7): ATG12, ATG5, ATG7, BECN1, LIPC, LIPE, PNPLA2
Column: Table2.XLSX-Figure_4-4E; Table2.XLSX-Figure_4-Unnamed_6
Caption: Click here for additional data file

Paper: PMC8636013
